Paper: PMC9896805
Source: Rummagene, which extracts columns of genes from supplementary tables. Genes are given as human symbols even where the study used another organism, and not in the table's order.

Column: 12967_2023_Article_3926.nxml--Gene_symbol
Caption: A MACS bead system (Miltenyi) was used to sort CD4+KLRG**1**  Sequences of primers in qPCRVEGFR1VEGFR2NRP1GZMBGZMKPRF1ACTB
Genes (7): GZMK GZMB KDR PRF1 ACTB FLT1 NRP1
